Paper: PMC12711380 (part 2 of 7)
Source: Rummagene, which extracts columns of genes from supplementary tables. Genes are given as human symbols even where the study used another organism, and not in the table's order.

Column: CTM2-15-e70541-s008.xlsx-DSC_AMA_vs_CTR_diff_Down_Gene-GeneName
Genes (2189): AAAS ABCA13 ABCA3 ABCA8 ABCB8 ABHD11 ABHD14A ABHD14B ABHD17C ABHD5 ABHD8 ABI1 ABI3 ABI3BP ABLIM2 ABLIM3 ACACB ACADS ACER1 ACKR1 ACKR3 ACKR4 ACOT4 ACOT7 ACP2 ACP5 ACSS1 ACTG2 ACTR3B ACVR1C ACY3 ADAM28 ADAM33 ADAMTS17 ADAMTS19 ADAMTS2 ADAMTS3 ADAP2 ADGRA3 ADGRG3 ADGRL4 ADI1 ADIPOR1 ADIRF ADK ADM AEBP1 AFDN AFF3 AGA AGFG2 AGMO AGPAT2 AGR2 AGT AGTRAP AHCTF1 AIFM2 AIG1 AK1 AK3 AK5 AK6 AK9 AKR1B1 AKTIP ALAD ALAS1 ALCAM ALDH1B1 ALDH5A1 ALDOC ALG14 ALG8 ALKBH6 ALOX15B ALOX5AP AMFR AMIGO2 AMN1 ANG ANGPT1 ANGPT2 ANGPTL4 ANK3 ANKRD35 ANKRD39 ANKRD44 ANO4 ANTKMT AP5B1 APH1B APLP1 APMAP APOA1 APOA5 APOC1 APOC2 APOC3 APOE APOO AQP1 ARAP2 AREG ARFGEF3 ARG1 ARHGAP15 ARHGAP18 ARHGAP25 ARHGAP9 ARHGDIB ARHGEF26 ARID3A ARID3B ARL1 ARL3 ARMC7 ARPC1B ARRB2 ARSB ARSD ARSL ASAH1 ASL ASPM ASPN ATAD2 ATG4D ATG9B ATP11A ATP13A3 ATP1B1 ATP2B3 ATP2C2 ATP5IF1 ATP5MF ATP5MG ATP5MJ ATP5MK ATP6AP1 ATP6AP2 ATP6V0B ATP6V0C ATP6V0D2 ATP6V0E1 ATP6V0E2 ATP6V1C1 ATP6V1E1 ATP6V1F ATP6V1G1 ATP6V1G2 ATP6V1H ATP7B ATP8A1 ATP8B4 ATPSCKMT ATRIP ATRNL1 AUH AVPR1A AZGP1 B2M B3GALNT1 B3GAT3 B3GNT2 B3GNT5 B3GNT7 B3GNT8 B3GNT9 B4GALT3 B4GALT4 B4GAT1 B9D1 BABAM2 BAG4 BAIAP2L2 BAMBI BBLN BBS10 BCAP31 BCAR3 BCAS4 BCO2 BDH1 BEND2 BGLAP BHMT2 BICD2 BIN2 BIRC3 BMP1 BOLA2B BOLA3 BORCS7 BORCS8 BPGM BRF2 BRI3BP BRWD1 BSCL2 BSG BST1 BST2 BTD BTF3L4 BTN2A1 BTN2A2 BUD23 C10orf143 C11orf21 C11orf86 C16orf89 C18orf32 C19orf25 C1D C1GALT1 C1GALT1C1 C1QB C1QL1 C1QTNF1 C1QTNF6 C1QTNF7 C1QTNF9B C1orf162 C1orf198 C1orf226 C1orf35 C1orf53 C20orf204 C2CD4B C2orf72 C2orf76 C3orf70 C6orf136 C6orf52 C8orf58 CA12 CA2 CABCOCO1 CABLES1 CACHD1 CACNA1G CACNA2D3 CADM1 CALB2 CALM2 CAMP CAMSAP2 CAPG CAPN5 CAPN7 CAPS CAPZA1 CARF CARHSP1 CARMIL1 CARS2 CATSPER1 CATSPERB CAV2 CBX8 CCDC102B CCDC134 CCDC159 CCDC170 CCDC175 CCDC180 CCDC3 CCDC34 CCDC6 CCDC69 CCDC73 CCDC85C CCDC86 CCDC88B CCDC9B CCL13 CCL14 CCL2 CCL21 CCL23 CCL28 CCL3 CCL4 CCL5 CCL8 CCNG2 CCPG1 CCR10 CCSER1 CD151 CD163L1 CD177 CD1D CD2 CD226 CD247 CD302 CD320 CD37 CD46 CD52 CD53 CD59 CD68 CD7 CD74 CD79B CD81 CD82 CD84 CD86 CD9 CD96 CDA CDC42SE2 CDC45 CDH2 CDH5 CDHR1 CDKN1C CDKN2C CDNF CDO1 CDON CEACAM1 CECR2 CELSR1 CENPF CEP72 CERK CFAP119 CFAP410 CFAP54 CFAP91 CFH CFL2 CGN CHAC2 CHCHD10 CHCHD2 CHCHD4 CHD9 CHID1 CHLSN CHMP5 CHPF CHPT1 CHRD CHST1 CHST13 CHST3 CHST7 CHSY1 CIAO2A CIART CIITA CIMAP1C CIMIP5 CIMIP6 CISD1 CISH CITED2 CLDN10 CLDN20 CLDN23 CLDN3 CLDN4 CLDN5 CLEC2D CLEC4A CLECL1 CLIP3 CLIP4 CLMB CLN3 CLN5 CLNK CLPP CLPTM1L CLSTN1 CLSTN2 CLTRN CLU CLYBL CMC1 CMPK1 CMPK2 CMTM4 CMTM6 CMTM8 CNIH4 CNPPD1 CNPY2 CNR1 CNTFR CNTN6 COBL COBLL1 COL14A1 COL24A1 COL26A1 COL4A6 COLEC11 COMMD8 COMT COMTD1 COPS8 COQ8A CORIN CORO1A COX16 COX17 COX20 COX7A2 COX7B COX8A COXFA4 COXFA4L3 CPA1 CPA4 CPB1 CPD CPEB4 CPLANE2 CPN2 CPNE2 CPPED1 CPXM2 CRACR2B CRB1 CRB2 CREB3L1 CREBL2 CRIM1 CRIP2 CRIPT CRLF1 CRMP1 CRTAM CRYBG1 CRYGN CSF1 CSF2RB CSGALNACT1 CSMD1 CSNK2B CSPG4 CSRP2 CST2 CST7 CTBS CTC1 CTDSPL CTHRC1 CTSA CTSB CTSD CTSL CTSO CTSV CTSW CTSZ CTU1 CUTA CX3CR1 CXCL14 CXCR3 CXCR4 CYB5B CYB5R1 CYB5R3 CYBA CYP26B1 CYP27A1 CYP2A6 CYP39A1 CYP3A43 CYP3A5 CYP7B1 CYSLTR1 CYTH4 CYTIP DAAM1 DAAM2 DAB2 DAB2IP DAGLA DAGLB DAPL1 DBNDD2 DBP DCBLD2 DCN DCPH1 DCTN6 DCXR DDA1 DDHD1 DDRGK1 DDX24 DDX60 DECR2 DEDD2 DEFB1 DEFB124 DENND2D DEPP1 DEPTOR DERA DERL1 DERL3 DES DGAT1 DGAT2 DGCR6 DGKB DGKE DHCR24 DHCR7 DHFR DHRS3 DHRS9 DHX16 DHX33 DHX36 DICER1 DIPK2B DIRAS2 DIXDC1 DKK1 DLAT DMKN DMXL1 DNAAF1 DNAH11 DNAH14 DNAH5 DNAI1 DNAJC6 DNALI1 DNASE1L1 DNLZ DOCK10 DOCK8 DOCK9 DOK2 DORIP1 DPP3 DPP6 DPT DPY19L3 DPYSL2 DRC12 DRP2 DTWD2 DUSP15 DUSP28 DYNLRB1 DYNLT3 DYSF E2F6 EBP ECHDC3 ECI1 ECM1 ECM2 ECSCR EDNRB EEIG2 EFCC1 EFEMP1 EFHC2 EGR2 EHBP1 EHD4 EIF4E ELAPOR2 ELF3 ELMOD1 ELMOD2 ELOVL1 ELOVL3 EMC10 EMC4 EMC7 EMP2 ENG ENHO ENOX2 ENPP1 ENPP3 ENPP4 ENTPD1 ENTPD3 EOGT EOMES EPAS1 EPB41L1 EPCAM EPDR1 EPHA2 EPHX2 EPYC ERBB3 ERG28 ERGIC1 ERGIC2 ERLEC1 ERMP1 ERN2 ERP29 ERVK3-1 ESAM ESYT3 ETS2 EVI2A EVI2B EXOC8 EXT2 EYS EZR F12 F2R F3 FAABTP FABP4 FABP5 FADS3 FAH FAIM2 FAM120C FAM124B FAM133A FAM135A FAM167B FAM169A FAM174A FAM174C FAM180A FAM194C FAM199X FAM217B FAM24B FAM78B FAM89A FANCB FAXDC2 FBLN5 FBN2 FBXO27 FBXO41 FBXO44 FBXO6 FBXO8 FBXO9 FCER1G FDFT1 FDX2 FERMT2 FGD2 FGD3 FGD6 FGFRL1 FHL2 FIG4 FILIP1L FKBP11 FKBP1B FKBP2 FKBP5 FKBP7 FLI1 FLVCR2 FMNL2 FN3K FNDC3A FOLR1 FOSL2 FOXP1 FOXRED2 FPGS FRMD3 FRY FSTL3 FUCA1 FUNDC1 FUZ FXYD1 G6PC3 GAA GABARAP GABARAPL2 GABRB3 GAL GALE GALM GALNS GALNT15 GALNT18 GALNT6 GAMT GAS1 GATA2 GATD3 GBA1 GCA GCFC2 GCNT1 GCOM1 GDF15 GEN1 GET1 GFER GFM2 GGCX GGT5 GHR GIMAP1 GIMAP5 GIMAP6 GIMAP7 GJA1 GK5 GLB1L GLB1L2 GLB1L3 GLMP GLRB GLT8D2 GLUL GLYCTK GM2A GMCL1 GMFG GMIP GMNN GNA15 GNGT1 GNGT2 GNL2 GNLY GNPTG GOLGA8M GPAA1 GPLD1 GPM6B GPR155 GPR157 GPR180 GPR37 GPR82 GPRIN3 GPSM1 GPSM3 GPT GPX3 GPX4 GPX8 GRAMD1A GRAMD1B GRAMD2B GRIN2D GRIP1 GRIPAP1 GRK3 GRK5 GRM7 GSPT2 GSTA1 GSTM4 GSTT2B GTF2H5 GULP1 GXYLT1 GZMB GZMH GZMM H1-2 H2AC6 H2AC8 H2BC11 H3C4 H3C6 H4C11 H6PD HACD1 HACD4 HACL1 HAGH HAGHL HBA1 HCFC1R1 HCLS1 HCST HDAC9 HDHD3 HECW2 HEMK2 HERC5 HERC6 HERPUD2 HES1 HEXB HEYL HFE HIGD1A HIP1R HIPK2 HLA-DMA HLA-DMB HLA-DQA1 HLA-E HLX HMGA1 HMGN3 HMGN5 HMOX2 HOMER2 HOPX HOXA9 HPCAL1 HPS6 HR HS1BP3 HS6ST3 HSD11B1 HSD17B13 HSD17B14 HSD17B6 HSH2D HSPA2 HSPB7 HSPBAP1 HTR2B HTRA3 HYLS1 IARS1 ICAM2 ID1 ID3 IER3 IER3IP1 IFI27 IFI35 IFI44 IFI44L IFI6 IFIH1 IFIT1 IFITM10 IFNAR2 IFNG IFT27 IFT70A IGF2 IGFBP1 IGFBP3 IGFBPL1 IHO1 IKZF1 IKZF3 IL10 IL11 IL11RA IL18 IL18R1 IL1R2 IL21R IL27RA IL2RA IL2RB IL33R IL34 ILDR2 IMPA2 INAFM1 INAFM2 ING1 INHA INKA2 INMT INSIG1 INSIG2 IP6K3 IQGAP2 IRAG1 IRAG2 IRAK4 IREB2 IRF6 IRF7 IRF9 IRX3 ISCA2 ISCU ISG15 ISG20 ISLR ISYNA1 ITGA1 ITGA3 ITGA6 ITGAD ITGAE ITGAL ITK ITLN1 ITM2A ITPK1 ITPKC JADE1 JAK2 JCAD JKAMP JRK JUP KANK3 KAT2B KBTBD3 KBTBD4 KCNA4 KCNB1 KCND2 KCNE3 KCNJ8 KCNK12 KCNMA1 KCNMB4 KCNQ5 KCTD12 KCTD2 KDELR3 KERA KHDRBS2 KIAA0040 KIAA0408 KIAA1191 KIAA1549 KIAA2013 KIF21B KIF5A KIF5C KIFBP KIFC3 KIR2DL1 KIR2DL4 KLF15 KLF2 KLHDC4 KLHDC8B KLHL26 KLHL27 KLK10 KLK3 KLRB1 KLRC1 KLRC2 KLRC3 KLRC4 KLRD1 KLRK1 KMO KNDC1 KNG1 KRT18 KRT23 KRT8 KRT81 KRT86 KTN1 KYNU LAGE3 LAMC3 LARP4 LAYN LBH LCLAT1 LCMT2 LCN1 LCP2 LDLRAD4 LDOC1 LENG1 LEPR LEPROT LEPROTL1 LETM2 LFNG LGR4 LIG4 LILRB3 LIMA1 LIMCH1 LIMS2 LIN7B LIPT2 LMAN2L LMBRD2 LMNB1 LMO7 LNPK LOX LOXL3 LPAR1 LPAR3 LPAR5 LPCAT2 LPL LRFN2 LRIG1 LRP11 LRP8 LRPAP1 LRRC1 LRRC15 LRRC20 LRRC28 LRRC3 LRRC32 LRRC3B LRRC58 LRRC63 LRRC8B LRRFIP1 LSAMP LSM10 LSM4 LST1 LTA4H LTBP1 LTBR LTC4S LUM LURAP1L LY6E LY96 LYG1 LYNX1 LYPD2 LYPD6 LYRM9 LYSMD1 MACIR MACROH2A2 MAGED2 MAGIX MAML3 MAMSTR MAN1A1 MANBAL MANEA MAOA MAOB MAP1LC3C MAP3K5 MAPK14 MAPK7 MAPKAPK3 MASP1 MAST4 MATK MATN3 MBLAC1 MBOAT2 MBOAT7 MBTPS2 MCAM MCEE MCFD2 MCM2 MCM5 MDC1 MDFIC MDH2 MDK MDN1 MDP1 MED25 MED29 MED31 MEF2C MEGF9 MEPCE MERTK MESD MESP1 MEST METAP2 METRN METRNL METTL16 METTL22 METTL27 MFAP3L MFAP4 MFGE8 MFSD12 MFSD6 MGARP MGAT1 MGAT4A MGAT4B MGME1 MGST1 MGST2 MICAL2 MICOS13 MICU2 MIEN1 MILR1 MINPP1 MISFA MISP3 MIX23 MLC1 MLLT11 MMAB MMADHC MME MMP11 MMP23B MMP24OS MMP9 MNAT1 MOAP1 MOCS1 MOCS2 MORC4 MOSPD1 MOSPD2 MPDZ MPV17 MPZL3 MRAS MRC2 MRPL33 MRPL34 MRPL37 MRPL38 MRPL52 MRPL53 MRPL54 MRPS18A MRPS2 MRPS23 MRPS6 MRS2 MS4A2 MS4A7 MSLN MSR1 MT-CO2 MT-ND4 MT1X MTBP MTCL1 MTFR1L MTHFS MTIF3 MTLN MTMR12 MUC16 MX1 MXRA7 MYCN MYDGF MYH10 MYL12A MYL9 MYLK MYLK3 MYO1B MYO1D MYO1G MYZAP MZB1 MZT1 NAA20 NAA38 NAA40 NACC2 NAGK NAGPA NANOS1 NAPA NBDY NBEAL2 NBPF1 NBPF10 NCALD NCAM1 NCAPG2 NCAPH NCEH1 NCF1 NCK1 NCKIPSD NCOA4 NCR1 NCSTN NDFIP2 NDNF NDRG2 NDRG4 NDUFA13 NDUFA3 NDUFA5 NDUFA7 NDUFAF3 NDUFB3 NDUFC1 NDUFC2 NDUFS2 NDUFS7 NDUFS8 NEB NEBL NECTIN2 NEIL2 NENF NFASC NFU1 NIBAN1 NICOL1 NID2 NINJ1 NIPAL3 NKAPL NKD1 NKD2 NKG7 NLRP2 NLRP3 NMRK1 NNAT NOL3 NOL4L NOMO1 NOMO2 NOS1AP NPAS1 NPC2 NPDC1 NPL NPR3 NPTX2 NR1D1 NR4A3 NRARP NRCAM NRG2 NSG1 NTAQ1 NTN4 NTRK1 NUDT14 NUDT16 NUDT2 NUDT7 NUPR1 NXPE3 OAS3 OASL OBP2A OBP2B OCIAD1 ODAD1 OGN OLFM1 OLFML2B OLFML3 OLR1 OMD OPHN1 ORC3 ORC6 ORMDL2 OSBPL11 OSBPL3 OSGIN2 OSM OSTM1 OTULINL OXA1L OXCT1 OXCT2 OXT P2RX6 P2RY14 P4HTM PABIR2 PABIR3 PACC1 PADI2 PAEP PAG1 PALD1 PALM2AKAP2 PAMR1 PAPOLG PAPSS1 PAQR7 PARD3B PARD6B PARN PARP10 PARP4 PARP9 PARPBP PARVA PBXIP1 PCBD1 PCCB PCDH17 PCDH19 PCDH20 PCDH7 PCDHB16 PCDHB6 PCDHGA1 PCDHGA2 PCDHGB6 PCDHGB7 PCSK1N PCTP PDE1A PDE4B PDGFB PDGFC PDGFD PDGFRA PDGFRL PDP2 PDZK1IP1 PEG10 PELO PEMT PENK PER3 PERP PEX11A PEX11B PEX3 PEX7 PFDN4 PFDN6 PFN4 PGAP6 PGBD2 PGD PGM2 PGRMC2 PHACTR3 PHACTR4 PHEX PHKA1 PHOSPHO2 PHYHIP PI15 PICK1 PIERCE1 PIEZO2 PIGB PIGC PIGK PIGO PIGP PIGT PIGX PIK3CB PIK3CD PIK3R6 PIN1 PKIG PKP2 PLA2G7 PLAUR PLCD4 PLCE1 PLD4 PLEK PLEKHG5 PLIN1 PLP2 PLPP3 PLPP5 PLPP6 PLVAP PLXDC2 PLXNA2 PNCK PNP PNPLA2 PODNL1 PODXL POLE4 POLR2I POLR2J POLR2K POLR2L POLR3GL POLR3K PON2 POP4 PPA1 PPDPF PPFIA1 PPFIBP1 PPIL1 PPM1H PPOX PPP1CB PPP1R16A PPP1R16B PPP1R21 PPP1R2C PPP1R3D PPP2R1B PPP2R2B PPP5C PRCP PRDX4 PREPL PREX1 PREX2 PRF1 PRIMA1 PRKACB PRKAR2B PRKCH PRL PRLR PRMT9 PROSER2 PROX1 PRPSAP2 PRR15 PRR4 PRR5 PRRG4 PRSS12 PRUNE2 PRXL2A PRXL2B PSD4 PSEN2 PSENEN PSMD10 PSMD3 PSORS1C1 PSPH PSTPIP1 PSTPIP2 PTGDR PTGER3 PTGIR PTP4A3 PTPMT1 PTPN13 PTPN14 PTPN22 PTPN7 PTPRB PTPRC PTPRD PTPRG PTPRJ PTS PTTG1IP PVR PWWP3B PXYLP1 PYCR2 PZP QSOX1 RAB11FIP1 RAB18 RAB37 RAB38 RAB3IP RAB4B RAB5IF RAB6A RABAC1 RABGGTA RABL2A RABL2B RAC2 RACGAP1 RAD23A RAD51C RAI2 RALA RALBP1 RALGPS2 RAMAC RAMP1 RANBP2 RANGAP1 RANGRF RAP1A RAP1B RARRES2 RASAL3 RASGRF2 RASGRP2 RASGRP3 RASIP1 RASL10B RASL11B RASSF7 RBKS RBM24 RBM38 RBP1 RBP4 RBX1 RCAN2 RCE1 RCL1 RCN2 RCN3 RCVRN REEP4 REEP5 REM1 REN RESF1 RET RETREG1 RFLNB RGCC RGL1 RGMB RGS1 RGS10 RGS11 RGS14 RGS3 RGS5 RGS7 RHBDF2 RHBDL1 RHCE RHEB RHOH RHOU RHPN1 RHPN2 RIMKLB RIN3 RIOX1 RIOX2 RIPOR2 RLIG1 RMND1 RNASE1 RNASE4 RNASE6 RNASEH2C RNASEK RNF112 RNF125 RNF14 RNF157 RNF167 RNF32 RNF39 RNFT2 RNLS ROBO2 ROCK2 ROS1 RP9 RPH3AL RPN2 RPRD1A RPS19BP1 RPS6KA2 RRM1 RRM2 RRP7A RSAD2 RSPH3 RTKN2 RTN1 RUMY1 RUMY2 RWDD2A RXFP1 S100A1 S100A2 S1PR4 SACK1G SAMD11 SAMD9 SAMD9L SAMHD1 SAMSN1 SAPCD1 SAR1A SARAF SASH3 SAT1 SAXO6 SC5D SCAMP2 SCAMP3 SCARB1 SCG5 SCGN SCMH1 SCML4 SCN11A SCNM1 SCOC SCPEP1 SCUBE1 SCUBE3 SDC1 SDC2 SDF2L1 SDF4 SDHAF2 SDHC SDR42E1 SDSL SEC11C SEC14L1 SEC14L6 SEC61G SEL1L3 SELENOF SELENOM SELENOT SELPLG SEMA3A SEMA3B SEMA3C SEMA3E SEMA3G SEMA4D SEMA4F SEMA6A SEMA6D SEMA7A SEPTIN10 SERINC1 SERINC3 SERPINA3 SERPINA5 SERPINA6 SERPINB8 SERPINE1 SERPING1 SESN1 SESTD1 SFTPD SFXN2 SGCB SGCE SGCZ SGK1 SGPL1 SH2D1B SH2D2A SH3BGR SH3BP4 SH3BP5L SHB SHISAL2A SHISAL2B SHROOM2 SHROOM3 SHTN1 SIDT1 SIGLEC1 SIGLEC10 SIGLEC15 SIGLEC7 SIGLEC9 SIL1 SIPA1L1 SIRAL1 SIX4 SKA1 SKAP1 SKAP2 SKP1 SLBP SLC15A1 SLC16A10 SLC16A14 SLC16A3 SLC16A9 SLC1A1 SLC1A2 SLC1A3 SLC22A1 SLC25A35 SLC25A4 SLC26A6 SLC26A8 SLC27A6 SLC29A1 SLC2A11 SLC2A12 SLC31A2 SLC35A2 SLC35A5 SLC35C1 SLC35D1 SLC35F5 SLC35F6 SLC37A1 SLC38A1 SLC38A10 SLC39A10 SLC39A11 SLC39A2 SLC39A4 SLC40A1 SLC44A2 SLC44A3 SLC45A1 SLC45A3 SLC46A1 SLC46A3 SLC47A1 SLC49A3 SLC49A4 SLC4A1AP SLC4A8 SLC61A1 SLC66A1 SLC66A3 SLC67A1 SLC6A6 SLC7A2 SLC7A7 SLC7A8 SLCO2A1 SLCO2B1 SLF1 SLFN12L SLFN13 SLFN5 SLPI SLX9 SMAD6 SMAD9 SMAP2 SMARCB1 SMCO3 SMIM1 SMIM19 SMIM3 SMIM30 SMIM5 SMIM7 SMOC2 SMOX SMUG1 SNAP23 SNAP29 SNAP47 SNAPC3 SNAPC4 SNAPIN SNCG SNRNP25 SNRPG SNRPN SNURF SNX18 SNX20 SNX24 SNX25 SNX5 SNX8 SOAT2 SORCS1 SOWAHC SOX18 SOX6 SPAG1 SPAG4 SPATA20 SPATA33 SPCS1 SPCS3 SPDYE2 SPINK2 SPINT1 SPN SPRYD7 SPSB1 SPTLC1 SPTSSB SRBD1 SRD5A3 SRGN SRP14 SRP19 SSMEM1 SSR1 SSR4 ST3GAL5 ST3GAL6 ST6GAL2 ST6GALNAC3 STAC2 STAMBPL1 STAP1 STAP2 STARD3NL STARD4 STAT4 STK26 STK33 STMN1 STMN2 STMND1 STMP1 STOX2 STRADB STX7 STXBP2 STYX STYXL1 SUB1 SUCO SULT1A1 SULT1C2 SUMF2 SUN2 SUSD5 SUSD6 SUV39H1 SVIP SWSAP1 SYBU SYCP2 SYNDIG1 SYNGR1 SYNGR2 SYNPO SYPL1 SYT1 SYT11 SYTL4 TACC2 TACSTD2 TADA2B TAF6 TAGAP TANC2 TARS3 TASP1 TBC1D10C TBC1D2 TBC1D4 TBPL1 TC2N TCAF1 TCEAL3 TCF21 TCIM TCOF1 TCTA TCTN3 TDRD7 TDRP TECR TEN1 TERF2IP TESC TEX2 TEX22 TEX261 TFB1M TFCP2L1 TFF3 TFPI TFPT TGFBR1 TGM1 TH THAP3 THAP6 THAP7 THAP8 THBD THEM6 THEMIS THSD7A THY1 TIE1 TIFA TIGAR TIGD2 TIMM17A TIMM17B TIMM23B TIMP2 TIMP4 TINAGL1 TLCD5 TLE6 TLN2 TLR2 TM2D1 TM2D3 TM4SF1 TM7SF2 TM9SF2 TMBIM4 TMBIM6 TMC6 TMC8 TMCC3 TMCO1 TMED10 TMED3 TMED4 TMED8 TMEM102 TMEM106C TMEM108 TMEM11 TMEM128 TMEM132A TMEM132B TMEM14A TMEM156 TMEM160 TMEM164 TMEM167A TMEM167B TMEM17 TMEM175 TMEM176A TMEM176B TMEM182 TMEM191B TMEM191C TMEM192 TMEM204 TMEM208 TMEM209 TMEM225B TMEM234 TMEM238 TMEM255B TMEM256 TMEM265 TMEM33 TMEM38B TMEM47 TMEM50A TMEM50B TMEM59 TMEM59L TMEM62 TMEM86A TMEM87B TMEM91 TMEM97 TMEM98 TMIE TMIGD2 TMIGD3 TMOD1 TMX3 TNFRSF11A TNFRSF12A TNFRSF18 TNFRSF21 TNFRSF4 TNFSF13B TNFSF14 TNK1 TNMD TOGARAM2 TOLLIP TOM1L1 TOMM34 TOR1AIP2 TOX TP53TG3D TPD52 TPD52L1 TPGS2 TPP1 TPPP TPRA1 TPTE2 TRAF3IP3 TRAPPC1 TRAPPC14 TRAPPC2L TRAPPC3 TREM2 TRIM29 TRIM67 TRIP11 TRIP13 TRMT112 TRMT44 TRPC6 TRPM1 TRPM6 TRPT1 TRPV2 TRUB1 TSC22D3 TSC22D4 TSEN15 TSPAN12 TSPAN14 TSPAN32 TSPAN33 TSPAN5 TSPAN7 TSPAN9 TSPO TSR2 TSSK3 TST TSTD1 TTC1 TTC13 TTC8 TUBA3D TUBA3E TUBA4A TUBE1 TUSC2 TUSC3 TXK TXNDC12 TXNDC15 TXNDC16 TXNDC9 TXNRD2 TXNRD3 TYRO3 TYROBP UBE2C UBE2D1 UBE2M UBE2QL1 UBE2U UBE2V2 UBE2W UBL5 UBR1 UBXN8 UCP2 UHMK1 ULBP2 UNC5B UPK1B UPP1 UPP2 UQCC2 UQCR10 UQCR11 UQCRQ USP18 USP28 USP46 UTS2B VAMP1 VAMP2 VAMP4 VAMP8 VAV3 VEZT VIPR2 VKORC1 VKORC1L1 VMA12 VPS16 VPS37A VPS41 VSIG1 VSIG10L2 VTN WASHC1 WDR89 WFDC2 WFIKKN1 WFS1 WIPF1 WLS WNK3 WNT1 WNT10B WNT3 WNT3A WNT4 WNT5A WNT6 WNT9A WNT9B WWC1 XCL1 XCL2 XG XKRX YIPF2 YIPF4 YIPF6 YJEFN3 YWHAH ZAP70 ZBP1 ZBTB24 ZBTB45 ZBTB6 ZC2HC1A ZC2HC1B ZDHHC1 ZDHHC12 ZDHHC15 ZDHHC2 ZDHHC21 ZDHHC23 ZDHHC24 ZFP82 ZFYVE16 ZFYVE21 ZFYVE28 ZG16B ZMAT1 ZMYND12 ZNF117 ZNF134 ZNF14 ZNF155 ZNF226 ZNF280B ZNF33B ZNF35 ZNF365 ZNF396 ZNF408 ZNF414 ZNF415 ZNF417 ZNF425 ZNF441 ZNF480 ZNF526 ZNF528 ZNF540 ZNF547 ZNF559 ZNF578 ZNF600 ZNF606 ZNF610 ZNF620 ZNF625 ZNF641 ZNF671 ZNF676 ZNF683 ZNF69 ZNF704 ZNF718 ZNF726 ZNF728 ZNF749 ZNF763 ZNF770 ZNF772 ZNF780A ZNF784 ZNF791 ZNF804A ZNF85 ZNF860 ZNF883 ZNHIT2 ZSCAN9 ZWINT

Column: CTM2-15-e70541-s008.xlsx-DSC_AMA_vs_CTR_diff_Up_Gene-GeneName
Genes (1137): AADAC AAMDC ABCA1 ABCB1 ABCG8 ABL1 ABL2 ABLIM1 ACE ACE2 ACLY ACOXL ACSS3 ACTG1 ACTN4 ACTR1B ACVRL1 ADAM19 ADAMTS12 ADAMTS15 ADAMTS16 ADAMTS4 ADAMTSL1 ADCY1 ADD3 ADGRB3 ADGRG2 ADGRL2 ADGRL3 ADRA2C AFF4 AGBL3 AIDA AJAP1 AKAP8 AKT3 ALDH1A3 ALDH9A1 ALKAL2 AMBRA1 AMOTL2 AMPH ANGPTL1 ANGPTL2 ANKRD13B ANKRD30A ANP32B ANXA1 ANXA5 AOX1 AP1G1 AP1S2 APBB1IP APCDD1 APLP2 APOD APOL1 APOL3 APOL6 APP AR ARC ARF5 ARFGAP3 ARHGAP20 ARHGAP21 ARHGAP24 ARHGAP29 ARID1B ARID5A ARID5B ARIH1 ARL4D ARL6IP1 ARMC9 ARPC2 ASAP1 ASPH ASTL ASXL1 ASXL3 ATF3 ATF4 ATP2B1 ATP8B2 ATXN7L3B AUTS2 BACH1 BAG3 BANF2 BCAS1 BCAT1 BCL2 BDKRB1 BDKRB2 BIN1 BIRC2 BMAL2 BMP2 BMP8B BOC BRD2 BTAF1 BTBD19 BTG1 BTG2 BTG3 BZW2 C11orf96 C1QBP C1QTNF4 C1S C1orf21 C2 C9 CA5B CACNA1C CACNB2 CADPS2 CALCRL CALM1 CAMLG CAPN2 CARD16 CASP4 CATSPERD CATSPERZ CAV1 CAVIN1 CAVIN3 CBLB CCDC59 CCDC68 CCDC71L CCDC80 CCN1 CCN3 CCNB1IP1 CCND1 CCND2 CCNK CCNL1 CCNY CCT2 CCT3 CD109 CD276 CD38 CD44 CDC42EP1 CDC42EP2 CDC42EP4 CDC42EP5 CDHR4 CDK2AP1 CDK4 CDKN1A CDV3 CEBPB CEBPD CELF1 CENPW CFAP36 CFD CFLAR CGA CHD1 CHD3 CHD4 CHIC2 CHMP2B CHMP4B CHORDC1 CHRDL1 CHST15 CHSY3 CKS2 CLDN16 CLEC11A CLEC2B CLEC3B CLIC4 CLK1 CMBL CMSS1 CMYA5 CNDP2 CNN3 CNOT12 CNTROB COL15A1 COL18A1 COL1A1 COL1A2 COL21A1 COL3A1 COL4A1 COL4A2 COL5A1 COL6A1 COL6A2 COL6A3 COPS5 CORO6 CPNE8 CPQ CREB5 CRIP1 CRY1 CSH1 CSRNP1 CST3 CTBP2 CTDSP2 CTNNAL1 CTNNB1 CTNND2 CTTNBP2 CUL3 CUX1 CXCL1 CXCL12 CXCL2 CXCL8 CYP1B1 CYP27C1 CYP4B1 CYP51A1 D2HGDH DARS1 DBN1 DDAH2 DDX17 DDX21 DDX3X DDX5 DECR1 DENND5A DGKI DHDH DIAPH2 DIO2 DLC1 DLGAP4 DLL1 DLST DNAJA1 DNAJB1 DNAJC1 DNAJC22 DOC2B DOCK1 DOK6 DSEL DTNA DTWD1 DTX4 DUSP1 DUSP16 DUSP5 DYM DYRK3 EBF1 EBPL ECI2 EDA EEF1A1 EEF1B2 EEF1D EEF1G EEF2 EEIG1 EFCAB13 EFNA5 EFNB1 EFNB2 EGFR EGR1 EHD1 EIF1AX EIF1B EIF2S3 EIF3E EIF3F EIF3H EIF3L EIF4A1 EIF4A3 EIF4B EIF4E2 EIF4H EIF5A ELF2 ELOVL5 EMID1 EMILIN1 EMILIN2 EMP1 EMX2 ENAH ENO1 ENPEP EPB41L3 EPC1 EPHA5 ERN1 ETF1 ETV3 EXOC4 EXT1 F13A1 FADS2 FAM111A FAM114A1 FAM177B FAM20C FAM219A FAM53C FBL FBLIM1 FBLN1 FBN1 FBXL7 FCHSD2 FGF10 FGF7 FGGY FLNA FLRT2 FLRT3 FLT3LG FMOD FN1 FNDC3B FNIP1 FOS FOSB FOSL1 FOXO1 FSTL1 FUS FYN FZD10 GAB2 GABRA2 GADD45A GADD45B GALNT13 GAREM1 GASK1B GBE1 GBP1 GBP3 GDF9 GEM GFPT2 GJB2 GLCCI1 GLG1 GLIPR1 GLIPR2 GLIS1 GLS GLT8D1 GLTP GNA11 GNA14 GNAI3 GNAO1 GNG4 GOLGB1 GOLM1 GP1BB GPBAR1 GPC6 GPR153 GPR176 GPR4 GPRC5A GRIA3 GSK3B GSN GTF2B GTF2I GXYLT2 GYPC H2AX H3-3B HAVCR2 HDGF HEBP1 HEBP2 HELB HERPUD1 HIC1 HILPDA HIVEP2 HK1 HLA-DOB HLA-DQB2 HMG20B HMGCS1 HNRNPA0 HNRNPA1 HNRNPA1L3 HNRNPA3 HNRNPC HNRNPDL HNRNPF HNRNPM HOOK3 HOXA5 HOXA6 HPGDS HPSE2 HSD3B7 HSP90AA1 HSP90AB1 HSPA1A HSPA1B HSPA8 HSPA9 HSPB2 HSPB8 HSPD1 HSPG2 ID2 ID4 IER2 IER5 IFI16 IFITM2 IFITM3 IFNGR2 IFRD1 IFT57 IGBP1 IGF1 IGF2BP2 IGFBP5 IGFBP6 IGFBP7 IGSF6 IL10RA IL32 IL6 IMPDH2 IQSEC1 IRAK3 IRF1 IRF2 IRF8 ITGA5 ITGAV ITGB1 ITPA ITPRIPL2 ITSN1 JAM2 JAZF1 JMJD1C JMY JUN JUNB JUND KANK2 KCNAB3 KCNK1 KCNK15 KCNK4 KCNK6 KCNS2 KDM4B KDM5B KIF1B KIRREL1 KITLG KL KLF13 KLF3 KLF4 KLF6 KPNA2 KPNA4 KPNB1 KREMEN1 KRT34 KSR1 LAMA2 LAMB1 LAMC1 LAP3 LCP1 LDHA LEAP2 LGALS3BP LHFPL2 LHFPL3 LINGO2 LIPG LITAF LMCD1 LMNA LONRF2 LPP LRIG3 LRP1 LRRC23 LRRC73 LRRN2 LRRN4CL LSR LTBP4 LUZP1 LY6K LYN LYZ LZTS2 MACF1 MAFF MAGI1 MAGI2 MAGI3 MAMDC2 MAMLD1 MAP1LC3B MAP2K2 MAP3K8 MAP4 MAPKAP1 MAPKAPK2 MAPRE1 MARCKSL1 MATN2 MAZ MBD2 MBNL2 MCC MCL1 ME3 MED13 MED13L MED26 MEDAG MEIS3 MFAP5 MGAT2 MGAT4C MGP MGST3 MIDN MLF1 MLPH MLXIP MMP16 MMP17 MPRIP MRPS24 MRTFA MSN MSX1 MSX2 MT-ATP8 MT-CO3 MT2A MTCH1 MTHFD1L MUC12 MXD4 MXRA5 MYADM MYC MYD88 MYH9 MYLIP MYO16 MYO1E MYO9A NACA NASP NAT14 NAV1 NAV3 NBEAL1 NBL1 NCKAP1L NCOA7 NCOR2 NDN NEK6 NFAT5 NFE2L3 NFIA NFIB NFIL3 NFIX NFKB1 NFKBIA NFKBIB NFKBIZ NID1 NIFK NINJ2 NKAIN3 NLGN1 NLGN4X NME2 NMT2 NOB1 NONO NOP2 NOP53 NPIPB5 NPM1 NR4A1 NRBF2 NRIP1 NRIP3 NRP1 NRXN2 NSA2 NTAN1 NTM NTNG2 NUFIP2 NUP153 NXF1 NXN OLFML1 OPTN OSBPL10 OSBPL5 OSBPL8 OSR2 OTUD1 OVCH1 OXNAD1 P2RY1 P2RY13 P3H2 PABPC1 PABPC4 PAK3 PALM PANX1 PAPLN PAPPA PAPSS2 PBK PBX1 PBX3 PCDH18 PCF11 PCGF5 PCOLCE PCSK6 PDAP1 PDCD4 PDE10A PDE3A PDE8B PDGFRB PDPN PDZRN3 PDZRN4 PEAK1 PEG3 PELI2 PER2 PFKFB3 PGBD5 PGM5 PHLDA1 PHLDB1 PHLDB2 PHYHD1 PIGA PIK3R1 PILRA PIM1 PITPNA PITPNB PKDCC PLA2G6 PLAAT4 PLAC9 PLAGL1 PLAT PLCB1 PLEKHA4 PLEKHG2 PLEKHH2 PLEKHM2 PLEKHO1 PLIN2 PLK2 PLPP4 PLPPR3 PLPPR4 PLXNA4 PM20D2 PMP22 PNISR PNRC1 PNRC2 POLR1D POLR1F PPIC PPL PPM1B PPM1K PPM1L PPP1R10 PPP1R12A PPP1R14A PPP1R14B PPP2CB PRDM2 PRDM6 PRDX5 PRG2 PRICKLE1 PRICKLE2 PRKCA PRKCE PRKG1 PRNP PROCR PRPS2 PRRX1 PRRX2 PRSS23 PRTG PSD PSD3 PSMA7 PSMB9 PSMC1 PSME4 PTAFR PTBP1 PTEN PTGDS PTMA PTMS PTN PTPN11 PTPN5 PTPRF PTPRM PTPRU PTX3 PUM1 PXDC1 PXDN PXK PXN PYHIN1 QKI RAB10 RAB13 RAB27A RAB27B RAB32 RAB34 RAB7A RAB7B RAB8B RABGEF1 RACK1 RALY RAMP2 RANBP3L RAP2B RASAL2 RASGRP1 RASL12 RASSF4 RB1CC1 RBCK1 RBIS RBM39 RBMS3 RBMX RDH10 RDH12 RELB RERG RFC1 RFTN1 RFX2 RGL3 RGS16 RHOBTB1 RHOBTB3 RHOQ RILPL2 RIPK2 RLF RNF227 RNF24 ROR1 ROR2 RORA RPL10 RPL10A RPL11 RPL12 RPL13A RPL14 RPL15 RPL17 RPL18 RPL18A RPL21 RPL22 RPL23 RPL23A RPL27A RPL29 RPL3 RPL30 RPL31 RPL32 RPL34 RPL36A RPL37 RPL37A RPL4 RPL5 RPL6 RPL7 RPL7A RPL9 RPLP0 RPS11 RPS13 RPS14 RPS15A RPS16 RPS17 RPS18 RPS2 RPS20 RPS21 RPS23 RPS25 RPS26 RPS27 RPS27A RPS29 RPS3 RPS3A RPS4X RPS5 RPS6 RPS8 RPS9 RPSA RRAD RRAGC RSPO3 RSPRY1 RSRC2 RSRP1 RTL1 RTL8C RTRAF RUFY2 RUVBL1 RYBP S100A16 S1PR2 S1PR3 SAFB2 SAMD4A SAMD4B SASH1 SAV1 SCAF11 SCAF4 SCARA5 SCGB1D2 SCGB1D4 SCGB2A1 SCUBE2 SDC3 SDC4 SDK1 SEC16B SEC24A SEC24D SEMA5A SEPTIN2 SERBP1 SERPINB6 SERPINE2 SERPINF1 SERPINH1 SERTAD1 SESN2 SET SEZ6L2 SF1 SF3B1 SFPQ SFRP2 SFRP4 SH3D19 SH3GL1 SH3GLB2 SH3KBP1 SH3PXD2A SH3PXD2B SH3RF3 SIDT2 SIK3 SLAIN2 SLC12A2 SLC16A1 SLC22A3 SLC24A3 SLC25A19 SLC25A24 SLC25A25 SLC25A36 SLC25A37 SLC25A6 SLC27A4 SLC35E2B SLC43A2 SLC4A3 SLC8A1 SLC9A1 SLCO5A1 SLFN11 SMG6 SMURF2 SND1 SNED1 SNRPB SNX21 SNX29 SNX32 SNX6 SNX7 SNX9 SOBP SOCS2 SOCS3 SOCS6 SOD2 SOD3 SOX4 SOX5 SP140 SPAG6 SPAG9 SPATC1L SPATS2 SPATS2L SPINK5 SPON1 SPON2 SRD5A1 SRPK2 SRPX2 SRRM2 SRSF10 SRSF5 SRSF6 SRSF7 SSC5D SSPN ST6GALNAC5 ST6GALNAC6 STAG1 STARD13 STARD5 STAT3 STEAP1B STK3 STMN3 STRA6 STUM STX10 STX4 STX5 SUCLG1 SUGT1 SULF2 SURF4 SVIL SYN3 SYNCRIP SYNE1 SYNPO2 SYT9 TAF13 TAF1D TAF4B TAF7 TBC1D23 TBC1D2B TBC1D8 TBK1 TBL1X TCEA2 TCEAL9 TCF7 TCF7L1 TENM2 TENT5A TES TET2 TEX14 TFDP2 TGFB1I1 TGFBI TGFBR2 TGFBR3 TGM2 THAP2 THBS2 THG1L THSD4 TIPARP TKT TLE4 TM6SF1 TMEM196 TMEM220 TMEM243 TMEM263 TMEM63B TMOD3 TMSB4X TMT1A TMTC1 TNC TNFAIP3 TNS1 TNS4 TNXB TOB1 TOB2 TOP1 TP53BP2 TPM1 TPM4 TPT1 TPX2 TRA2A TRAM2 TRANK1 TRIB1 TRIM25 TRIM47 TRIO TRIOBP TRIP6 TRNP1 TRPC4 TSC22D2 TSHZ2 TSKU TSLP TSPYL2 TTC28 TTN TUBA1C TUBB2A TUBB3 TUBB4B TULP2 TULP3 TWIST1 TWIST2 TXNDC5 TXNRD1 TYMP UAP1 UBALD2 UBAP1 UBC UBE2E1 UBE2H UBE2S UBTD2 UBXN1 UGP2 ULK4 USP54 USP7 UST UTRN VAMP5 VASP VCAN VCL VCP VGLL3 VPS13B WAC WARS1 WDR74 WIPI1 WSB1 WWOX XYLT1 YBX1 YBX3 ZBED3 ZBTB16 ZBTB20 ZBTB7C ZCCHC24 ZDHHC14 ZEB1 ZEB2 ZFAND3 ZFAND5 ZFC3H1 ZFHX4 ZFP36 ZFP36L1 ZFP36L2 ZFPM1 ZFPM2 ZHX1 ZMIZ1 ZNF385A ZNF462 ZNF503 ZNF703 ZSWIM6 ZYX

Column: CTM2-15-e70541-s008.xlsx-EEC_AMA_vs_CTR_diff_Down_Gene-GeneName
Genes (1136): AASDH ABCA6 ABCC3 ABHD11 ABHD17C ABO ACBD5 ACO2 ACP3 ACSL5 ACTR6 ADA2 ADGRF1 ADGRG1 ADGRL4 ADGRV1 ADIPOR1 ADK ADM ADRA2A AGFG1 AGPAT2 AIF1L AIMP1 AK4 AKR1C3 AKTIP ALCAM ALDH6A1 ALG2 ALKBH7 ANAPC10 ANAPC16 ANG ANKRD9 ANXA2 AP1M2 AP3D1 APH1A APOA1 AQP3 ARF6 ARFGEF3 ARG2 ARHGAP27 ARHGAP29 ARHGDIA ARHGEF28 ARHGEF38 ARID5B ARL2BP ARL3 ARL5B ARL6IP1 ARL6IP4 ARL8A ARMCX6 ARPC3 ARPC5L ARSD ARSG ARSL ATG9B ATOH8 ATP2C2 ATP5F1B ATP5F1C ATP5F1E ATP5IF1 ATP5ME ATP5MK ATP5PD ATP5PF ATP6V1F ATP6V1G1 ATP8A1 B3GNT5 B4GALNT3 BAALC BACE2 BAG1 BANF1 BBIP1 BBLN BCAP31 BCAS2 BCL10 BCL2L10 BCL7A BCL7B BET1 BICDL1 BKGD BLOC1S2 BLVRA BLVRB BNIP3 BOLA3 BORCS7 BROX BST2 BTBD6 BTG2 C11orf52 C12orf57 C12orf75 C12orf76 C18orf32 C19orf33 C1orf122 C1orf210 C1orf35 C2CD4B C3orf38 C3orf52 C8orf82 C9orf152 CA12 CAAP1 CABLES1 CACFD1 CACYBP CALM2 CAPNS1 CAPS CAPZA2 CARHSP1 CASTOR1 CAT CBR1 CBX4 CBY1 CCDC124 CCDC167 CCDC6 CCDC92 CCNDBP1 CCNG1 CCZ1 CD24 CD68 CD9 CDA CDC50B CDK10 CDK2AP2 CDK5RAP1 CDR2 CDYL2 CERK CERS2 CFDP1 CGN CHCHD10 CHCHD2 CHCHD5 CHEK2 CHI3L1 CHMP1B CHMP2A CHMP2B CHMP4B CHMP4C CHMP5 CHMP7 CHPT1 CHRAC1 CHTOP CIAO2B CIB1 CIMAP1B CKLF CLCF1 CLDN1 CLDN10 CLDN12 CLDN3 CLDN4 CLEC2D CLEC4E CLN3 CLN8 CLPP CMTM7 CNDP2 CNIH4 CNKSR1 CNKSR3 CNNM3 CNOT7 CNPY2 CNTN3 COA3 COA4 COASY COL14A1 COMTD1 COPRS COQ4 COQ9 COX14 COX17 COX20 COX5A COX5B COX6A1 COX6B1 COX7A2 COX7B COX7C COX8A COXFA4 CPB1 CPEB2 CPNE3 CPT2 CPVL CRB3 CRIM1 CRY2 CRYAB CRYL1 CRYM CRYZ CSF2RA CSGALNACT1 CSTB CTDSPL CTNNBIP1 CTSH CXCL14 CXCR4 CXorf38 CYB561 CYB5A CYP24A1 CYP3A5 CYREN CYSTM1 DAP DAPK1 DAZAP1 DAZAP2 DBNDD2 DCAKD DCPS DCTPP1 DDA1 DDR1 DDRGK1 DDT DDX46 DEFB1 DENR DEPDC1B DEPP1 DEPTOR DHCR24 DHRS3 DHRS4L2 DHRS7 DIXDC1 DLX5 DMAC1 DMKN DMTN DNAJB13 DNAJC17 DNAJC19 DNAJC6 DOCK5 DOCK8 DOK5 DPH3 DPM3 DPY30 DSG2 DUSP14 DUSP23 DUSP3 DUSP4 DUSP5 DYNLRB1 DYNLT1 DYNLT3 EBAG9 EBP ECH1 ECHDC2 ECI1 EDA EDF1 EDN1 EEF1E1 EHF EID1 EIF1 EIF2S1 EIF4E3 EIF4ENIF1 ELAPOR1 ELF3 ELK4 ELOC ELP5 EMC2 EMC4 ENOPH1 ENTPD5 EPHA2 EPS8 EPS8L2 ERBB3 ERLN ERRFI1 ESD ESRP1 ETHE1 ETS2 EVC EVC2 EXD3 EXPH5 EYA2 EZR F8A1 FAAP20 FAM107B FAM149A FAM162A FAM177A1 FAM177B FAM3A FASTK FBN2 FBXL6 FGA FGB FGD4 FGL1 FICD FILIP1 FIS1 FKBP1B FKBP3 FKBP5 FKBP8 FLII FLOT1 FMC1 FNIP2 FOXA2 FOXO3 FOXQ1 FRMD4B FTH1 FXYD2 FXYD3 G0S2 GABARAPL1 GABARAPL2 GABRP GADD45A GADD45GIP1 GALE GALNT15 GARIN4 GBP2 GCA GCHFR GCNT3 GEM GIPC1 GLI3 GLO1 GLOD4 GLRX3 GLT1D1 GLTP GMFB GNB2 GOT1 GPC3 GPD1L GPR160 GPRC5C GPX3 GPX4 GRAMD1C GRB7 GREM2 GSTO1 GSTO2 GTF2H5 GTF3C6 GTPBP1 GUCD1 GUCY1A1 H1-0 H1-2 H4C3 HABP2 HACD2 HAGH HAL HAP1 HBEGF HDAC7 HDDC3 HEBP2 HES1 HGD HID1 HIGD1A HIGD2A HINT1 HIPK2 HKDC1 HLA-DMA HMGN3 HMOX2 HNF1B HNMT HOOK1 HOOK2 HOXB2 HOXB3 HOXB5 HOXB6 HOXB7 HPN HRH1 HS6ST3 HSBP1L1 HSCB HSD17B8 HSF1 HSPA1B HTATIP2 HYI ICA1 ID1 ID2 ID3 IDH1 IDO1 IDS IER3 IER3IP1 IFI27 IFI44L IFI6 IFT25 IGFBP1 IL20RA IL33R IL36R IL6R ILDR1 ILF2 ILK IMPA2 INTS10 INTS4 IRAK1 IRF7 IRF9 IRX3 IRX5 ITGAE ITPKC ITPR3 IVNS1ABP JADE1 JPT1 JPT2 JUP KANSL1L KDSR KGD4 KHDC4 KHNYN KIAA0040 KIAA1191 KIAA1217 KIAA1549 KIF12 KIF1C KIF22 KIF3A KIF9 KIFC3 KLF5 KLHDC9 KRT10 KRT23 KRT86 KRTCAP2 KRTCAP3 L3MBTL4 LACTB2 LAD1 LAGE3 LAMB3 LAMP3 LAPTM4B LARP1B LBH LBR LCLAT1 LDHA LEPR LEPROT LGALS9B LGR4 LIF LIMK2 LIPH LLGL2 LMO2 LMO7 LNX1 LNX2 LOC102724197 LPIN3 LRATD2 LRIG1 LRP11 LRRC41 LRRC4C LRRFIP1 LSM3 LSM4 LSM5 LSR LTC4S LURAP1L LYPLAL1 LYSET LYSMD3 MACC1 MAF1 MAL2 MAOA MAP1S MAP2K6 MAP3K1 MAP4K3 MAPK13 MAPK8IP3 MARVELD2 MAST4 MBD2 MBD4 MBD6 MBOAT1 MCCC2 MCRIP2 MCRS1 MCUR1 MDH2 MEAF6 MEAK7 MED19 MED21 MED9 MEGF9 METTL17 METTL27 MGAT2 MGST1 MGST2 MGST3 MICOS13 MID1IP1 MIEN1 MIGA1 MINDY2 MITF MIX23 MMP24OS MMP9 MOB2 MOCOS MOSPD1 MPC1 MPC2 MPDU1 MPHOSPH8 MPP7 MPST MPZL3 MRPL12 MRPL13 MRPL16 MRPL27 MRPL33 MRPL34 MRPL37 MRPL38 MRPL42 MRPL43 MRPL46 MRPL50 MRPL52 MRPL54 MRPL55 MRPL57 MRPS14 MRPS15 MRPS2 MRPS26 MRPS33 MRPS7 MSH5 MSX1 MT1F MT1G MT1H MT1M MT2A MTA3 MTCL2 MTFP1 MTHFS MTX2 MUC15 MUC16 MUC20 MVD MX1 MYO1C MYO1D MYO5B MZT2A NAA20 NAA30 NAPA NAXE NCEH1 NCMAP NDUFA1 NDUFA2 NDUFA3 NDUFA6 NDUFA7 NDUFAB1 NDUFB2 NDUFB4 NDUFB7 NDUFB8 NDUFC1 NDUFS2 NDUFV2 NFIC NHERF2 NHSL3 NIBAN2 NICOL1 NID2 NIPAL3 NIPSNAP2 NIPSNAP3A NIT1 NIT2 NKD1 NLN NMB NME7 NMRK1 NNMT NOL3 NOP10 NOSTRIN NPDC1 NR1D1 NR2F6 NR3C1 NR4A1 NRBP2 NRSN2 NSD3 NT5DC3 NUDT22 NUDT3 NUDT7 NUPR1 OARD1 OCEL1 OCLN OGDH OPN3 ORAI1 ORMDL1 ORMDL2 OST4 OXLD1 PAEP PAGR1 PAIP2B PARD6B PATZ1 PAWR PAX2 PAX8 PAXX PCBD1 PCDH17 PCDH7 PCED1B PCNA PCNP PCSK1N PDCD10 PDE4DIP PDHA1 PDK4 PDZK1IP1 PER2 PERP PEX2 PEX39 PFDN1 PFDN4 PFKL PFN1 PGAP6 PHACTR1 PHAF1 PHPT1 PHYHD1 PHYHIPL PIAS3 PIERCE1 PILRB PIN4 PITHD1 PLAAT3 PLAAT4 PLEKHA1 PLEKHF2 PLLP PLP2 PLPP2 PLS1 PLSCR1 PMM2 PMVK PNP PODNL1 POLE4 POLR2G POLR2I POLR2J POLR2K POLR2M POMT2 PON2 POP5 POP7 PPARGC1A PPCS PPFIBP2 PPIA PPM1H PPP1CA PPP1R11 PPP1R13B PPP1R14C PPP1R9A PPP2R1A PPP2R5A PPP4R1 PPTC7 PRDM8 PRDX2 PRKD1 PRL PROM1 PRRC1 PRRG4 PRUNE2 PRXL2A PSORS1C1 PTGFRN PTPN3 PTPRT PTRH2 PURA PXMP2 PYCR2 RAB11A RAB11B RAB11FIP1 RAB17 RAB3D RAB40B RABGGTB RAD23A RAI2 RALGPS2 RAPGEF3 RAPGEF5 RAPH1 RASD1 RASEF RASGRP2 RASSF7 RBBP4 RBBP8 RBCK1 RBM3 RBM42 RBM47 RBP4 RBX1 RCAN3 REC8 RGCC RGS14 RGS6 RHEB RHEX RHPN2 RIMKLB RIN2 RNASE4 RNASEH2C RNF113A RNF141 RNF144B RNF167 RNF181 RNF39 RNF43 RNPEPL1 ROMO1 RORC RPA3 RPL36AL RPL39 RPLP1 RPP21 RPS19BP1 RPS6KA5 RTKN RTL8A RUNX1 RUSF1 S100A1 S100A10 S100A11 S100A13 S100A14 S100A9 SBSPON SC5D SCAMP1 SCAND1 SCCPDH SCIN SCNN1A SCOC SDC1 SDC4 SDCBP2 SEC11C SEC14L1 SEC61B SEC61G SECISBP2L SEL1L3 SELENOH SELENOK SEMA3A SEMA3E SERINC2 SERPINA3 SERPING1 SESTD1 SFTA2 SGMS2 SGPL1 SGPP2 SH2D3A SH2D4A SH3GLB2 SH3YL1 SHB SHTN1 SIGIRR SIGLEC15 SINHCAF SLBP SLC15A4 SLC16A7 SLC18A2 SLC19A2 SLC1A1 SLC20A1 SLC22A5 SLC25A39 SLC25A5 SLC29A1 SLC2A9 SLC30A2 SLC34A2 SLC39A8 SLC40A1 SLC43A3 SLC46A3 SLC7A1 SLCO4A1 SLPI SMAD3 SMAD9 SMDT1 SMIM12 SMIM19 SMIM20 SMIM22 SMIM26 SMIM29 SMIM31 SMIM5 SMOC1 SMPD1 SMPDL3A SNAPC3 SNAPC5 SNAPIN SNRNP25 SNRNP35 SNRPA1 SNRPB SNRPD3 SNRPF SNRPG SNRPN SNTB1 SNU13 SOD2 SORT1 SOWAHC SOX17 SPAG7 SPATA13 SPATA33 SPINT1 SPINT2 SPON1 SPRYD3 SPRYD4 SPTLC3 SPX SQOR SRD5A3 SRP19 SRP54 SRP9 SSBP1 SSNA1 SSU72 ST6GALNAC1 STC1 STEAP4 STK32C STMP1 STN1 SVIP SYNE4 SYNGR2 SYPL1 SYT14 SYTL5 SZRD1 TACC2 TACSTD2 TALDO1 TAPBPL TBC1D15 TBC1D22B TBC1D30 TC2N TCIM TECR TESK1 TFPI2 TGFA TGFB2 TGIF1 THAP6 TIMCC TIMM10 TIMM17B TIMM8B TK2 TLE2 TM4SF1 TM9SF1 TMA7 TMC5 TMCO4 TMEM101 TMEM106C TMEM11 TMEM123 TMEM125 TMEM127 TMEM134 TMEM139 TMEM141 TMEM147 TMEM150A TMEM154 TMEM208 TMEM214 TMEM219 TMEM223 TMEM238 TMEM252 TMEM258 TMEM265 TMEM41B TMEM45B TMEM61 TMEM63C TMEM70 TMEM92 TMOD1 TMPRSS13 TMPRSS2 TMUB1 TNC TNFRSF10A TNFRSF14 TNFSF10 TNFSF12 TOB1 TOLLIP TOM1 TOMM5 TOX3 TP53I13 TPCN1 TPD52 TRADD TRAM1 TRAPPC1 TRAPPC3 TRAPPC4 TRAPPC6A TRIM27 TRIM28 TRIM8 TRIQK TRMT112 TRPT1 TRUB1 TSEN34 TSPAN12 TSPAN13 TSPAN15 TSR3 TST TSTD1 TTC39A TTC9 TUBA4A TUSC2 TXNIP TXNL4A UBAC1 UBALD2 UBE2G1 UBL3 UBL5 UFM1 UGT2B7 UGT8 UHMK1 ULK3 UNC50 UPP1 UQCC3 UQCR10 UQCR11 UQCRFS1 UQCRH UQCRQ USP43 UXT VAMP2 VAMP8 VAPA VAT1L VDAC2 VEGFA VEGFB VEZF1 VEZT VMA22 VNN1 VPS29 VPS41 VPS4B VRK3 VSIG2 WHAMM WIPI1 WWC1 WWP1 YAE1 YPEL3 YTHDF2 YWHAH ZBED11 ZCCHC17 ZDHHC12 ZDHHC13 ZDHHC2 ZFAND1 ZFYVE19 ZNF217 ZNF33B ZNF524 ZNF626 ZNF706 ZNF736 ZNF749 ZNF768 ZNF791 ZNF888 ZNG1A ZNRF1 ZSWIM7
